Gene lists read by software from the paper's tables and supplementary files (Rummagene). Names were converted to human gene symbols, whatever the organism studied; row order is not kept.

Genes (10): AKT1 IL6 JUN MAPK1 MAPK3 MAPK8 MAPK9 SRC STAT3 TP53
Column: 41598_2025_Article_4452.nxml-Table_1-Name

Paper: PMC12130517
